Paper: PMC10802404 (part 4 of 4)
Source: Rummagene, which extracts columns of genes from supplementary tables. Genes are given as human symbols even where the study used another organism, and not in the table's order.

Column: media-8.xlsx-ADRN-Table_S7_Cell_type-specific_DE_genes_across_spatial_regions_stroma-rich_versus_tumor-rich_regions
Genes (1123): AAMP, ACADVL, ACAT2, ACLY, ACSBG2, ACTG1, ACTR1A, ADAR, ADARB2, ADH5, AGAP1, AGO3, AGPAT4, AGT, AHCY, AHCYL2, AHDC1, AHI1, AHSA1, AIG1, AK2, AK9, AKAP6, ALK, ALYREF, ANAPC13, ANK2, ANKFN1, ANKRD12, ANKRD17, ANKRD36, ANKRD46, ANKZF1, ANO3, ANO6, ANTKMT, AP1S1, AP3S1, APEX1, APLP1, APTX, ARF3, ARFGAP3, ARFGEF1, ARGLU1, ARHGAP26, ARHGAP36, ARID4A, ARID4B, ARIH2, ARK2C, ARMC10, ARPC1A, ARPC5L, ARPP19, ARPP21, ASH1L, ASPSCR1, ATAD1, ATF4, ATG12, ATP1A1, ATP6V0B, ATP6V1D, ATP6V1E1, ATP6V1G2, ATP8A1, ATPAF1, ATRX, ATXN2, ATXN7L3B, AUH, AUP1, AURKAIP1, AUTS2, B9D1, BACE1, BAG1, BAG6, BASP1, BAZ2B, BBIP1, BBLN, BCAS3, BCCIP, BCOR, BDP1, BEND6, BEX2, BIRC6, BMPR1B, BOLA3, BRD7, BRIX1, BRK1, BRWD1, BTF3, BTG3, BUD31, C11orf58, C12orf57, C17orf75, C1QBP, C1orf122, CACNA2D3, CACYBP, CADPS, CALCOCO2, CALM1, CALM2, CALY, CAMK2A, CAMK2N1, CAMLG, CAND1, CAP2, CAPS2, CARHSP1, CASC3, CASP3, CBX6, CCAR1, CCDC112, CCDC136, CCDC25, CCDC88A, CCDC92, CCND1, CCNI, CCNL2, CCSAP, CCT3, CCT7, CCT8, CD151, CDC16, CDC27, CDC42EP4, CDC50A, CDC5L, CDH18, CDH2, CDH4, CDH6, CDH8, CDK16, CEBPZ, CELF4, CEP350, CERT1, CFAP68, CFDP1, CHCHD6, CHD3, CHD5, CHD6, CHD9, CHGA, CHGB, CHLSN, CHMP2A, CHMP3, CHRNA7, CIAO2B, CKB, CLINT1, CLIP2, CLPTM1L, CLPX, CLSTN2, CLTA, CLTC, CLU, CMTR1, CNIH1, CNIH4, CNKSR2, CNOT2, CNTN5, CNTNAP2, CNTNAP4, CNTNAP5, COA8, COMMD6, COPRS, COPS4, COPZ1, COQ4, COX16, COX17, COX4I1, COX5A, COX5B, COX6A1, COX6C, COX7A2, COX7C, COXFA4, CPE, CPNE3, CRCP, CREB5, CRIPT, CRMP1, CRYBB2, CSDE1, CSMD1, CSMD2, CSNK1A1, CSNK1E, CSNK2B, CSPP1, CSRNP3, CUX1, CWC15, CWC22, CWC25, CYC1, CYCS, DACH1, DAP3, DCAF7, DCC, DCHS2, DCLK1, DCTN1, DCTN2, DCTN3, DCX, DDB1, DDIT3, DDOST, DDRGK1, DDX24, DDX27, DDX55, DERL2, DGKB, DHX15, DHX29, DHX36, DHX40, DIABLO, DIRAS3, DIS3, DIS3L, DLC1, DLG1, DLG2, DLGAP4, DMAP1, DNAAF9, DNAJA4, DNAJB6, DNMT3A, DNTTIP2, DOCK3, DOP1A, DPP6, DPYD, DPYSL2, DPYSL3, DR1, DSCAM, DTD1, DTNA, DYNC1H1, DYNC1I2, DYNC1LI2, DYNC2I1, DYNLL2, DYNLT2B, EBAG9, EBNA1BP2, EBPL, ECI1, EDF1, EEA1, EEF1A2, EHMT2, EID1, EIF1, EIF1AX, EIF1AY, EIF2B1, EIF2B5, EIF3D, EIF3E, EIF3F, EIF3H, EIF3I, EIF3L, EIF4A1, EIF4A2, EIF4A3, EIF4EBP1, EIF4EBP2, EIF4G1, EIF5A, ELAVL4, ELOVL4, EMC2, EMC3, EMC6, EMC7, EML5, ENAH, ENOPH1, ENOX1, ENY2, EP400, EPHA5, EPHA6, EPN2, ERC2, ERI3, ERLEC1, ESF1, ETFB, EXOC1, EXOC4, EXOSC10, EXOSC8, EXTL3, EYA1, EYS, FAIM2, FAM193B, FAM204A, FAU, FBLL1, FBXL17, FBXO11, FBXO9, FEM1B, FER, FGF14, FHOD3, FIBP, FIS1, FKBP1B, FKBP2, FKBP4, FLOT1, FMC1-LUC7L2, FMN2, FSCN1, FSD1, FSTL5, FXYD6, FYTTD1, GADD45A, GAL, GALNT13, GALNTL6, GAMT, GAP43, GAPDH, GATA3, GDAP1L1, GDI1, GET1, GGNBP2, GIGYF2, GLCCI1, GLG1, GLOD4, GLRX2, GLRX5, GNAI1, GNAS, GNB2, GNGT1, GNL1, GNL2, GNL3, GOLGA8A, GOLGB1, GOLM1, GOPC, GPATCH8, GPC5, GPC6, GPI, GPN3, GPRIN1, GRIA2, GRIA4, GRID2, GRIK2, GRM8, GSTM3, GTF2A2, GTF2I, GTF3A, GTF3C1, GTF3C6, H1-0, H3-3B, HABP4, HADHA, HAND2, HAUS1, HBS1L, HCFC1R1, HDAC2, HDGF, HDHD2, HIBCH, HINT1, HINT3, HK1, HM13, HMGCS1, HMGN1, HNRNPA0, HNRNPA2B1, HNRNPD, HNRNPDL, HNRNPH1, HNRNPH3, HNRNPK, HNRNPM, HNRNPR, HNRNPU, HPRT1, HRK, HS6ST3, HSBP1, HSD17B10, HSP90AA1, HSP90AB1, HSPB1, HSPD1, HSPH1, HTR2C, ICA1, ICA1L, IFI27L1, IFI27L2, IFRD1, IFT20, IFT25, IK, ILF2, IP6K2, IQCJ-SCHIP1, ISCU, ISL1, ITM2C, JTB, KAT6B, KCNB2, KCND2, KCNH7, KCNIP4, KCNQ5, KCTD3, KGD4, KHDRBS3, KIAA0319L, KIAA0753, KIAA1549, KIF26B, KIF3A, KIF5A, KIF5C, KIFAP3, KIFC2, KLC1, KLF12, KLHDC9, KLHL13, KLHL7, KMT2A, KMT2E, KPNB1, KRT10, LAGE3, LAMTOR5, LARP1, LARP7, LARS1, LINGO2, LONP2, LONRF2, LPIN1, LRBA, LRCH2, LRP1B, LRPPRC, LRRC49, LRRN3, LRRTM4, LSM3, LSM5, LUC7L, LUC7L3, LURAP1L, LUZP2, LYRM4, LZIC, MACROH2A2, MAGED2, MAGI2, MAGI3, MAML3, MAN1A2, MAP1B, MAP2, MAP3K13, MAP7, MAP7D1, MAP9, MAPK14, MAPK9, MAPT, MARCHF6, MARCKS, MARCKSL1, MARK1, MATCAP1, MCUR1, MDH2, MDK, MEA1, MEAF6, MFSD6, MIB1, MICU2, MIOS, MKRN1, MLLT11, MMD, MOCS2, MORF4L2, MORN2, MPC2, MPHOSPH10, MPV17, MRFAP1L1, MRPL12, MRPL23, MRPL27, MRPL33, MRPL34, MRPL40, MRPL41, MRPL51, MRPL54, MRPS18A, MRPS23, MRPS25, MRPS26, MRPS28, MRPS33, MSANTD3, MSH2, MSI2, MSRB2, MT-ATP6, MT-ATP8, MT-CO1, MT-CO2, MT-CO3, MT-CYB, MT-ND1, MT-ND2, MT-ND3, MT-ND4, MT-ND4L, MT-ND5, MTFR1L, MTNAP1, MUS81, MYCBP2, MYH10, MYL6, MYL6B, MYT1L, MZT2A, MZT2B, N4BP2L2, NACA, NAE1, NALF1, NAPG, NARS1, NBEA, NBPF1, NCAM1, NCDN, NCOR1, NDFIP1, NDUFA2, NDUFA6, NDUFA9, NDUFAB1, NDUFB2, NDUFB9, NDUFC2, NDUFS5, NDUFS7, NDUFV2, NDUFV3, NEDD4L, NEFH, NEFL, NEFM, NEIL2, NELL1, NES, NF1, NFU1, NGDN, NHP2, NICOL1, NIPBL, NKTR, NLGN1, NME1, NMNAT2, NNAT, NOL10, NOL7, NPM1, NPY, NRBP1, NRCAM, NREP, NRG1, NRG3, NRSN1, NSA2, NSG2, NT5C3B, NTRK1, NUCLEOLIN, NUDT21, NUDT3, NUDT9, NUMA1, NUTF2, NXPH1, OAT, OAZ2, OCIAD2, ODF2L, OPA1, OPTN, ORMDL2, OSBPL9, OTUB1, P4HTM, PABPN1, PAF1, PAGE2, PAIP1, PAIP2, PAK1, PAM, PARK7, PARP1, PAXBP1, PCBP2, PCDH11Y, PCDH7, PCDH9, PCLO, PCMTD1, PCSK1N, PDAP1, PDE4DIP, PDE8B, PDIA3, PDRG1, PDZD11, PEA15, PEBP1, PEG10, PEPD, PFDN2, PFKM, PFKP, PFN2, PGAP1, PGRMC2, PHACTR1, PHAX, PHB1, PHF14, PHF20L1, PHIP, PHOX2B, PHPT1, PIK3C3, PIN4, PINK1, PJA1, PJA2, PKIA, PKIB, PKN2, PLCL1, PLEKHB2, PLXNA4, PMAIP1, PMM1, PMPCB, PNKD, PNMA2, PNN, PNPLA8, POLR1F, POLR2E, POLR2G, POLR2I, POLR2J, POLR3GL, POLR3H, PPDPF, PPIA, PPIE, PPM1G, PPP1CC, PPP1R10, PPP1R14B, PPP1R17, PPP1R21, PPP2R5E, PPP4C, PRCD, PRDX2, PRDX5, PRKAR1A, PRKAR1B, PRKCA, PRKCSH, PRP4K, PRPF19, PRPF8, PRPH, PRPSAP2, PRR4, PRRC2B, PSD3, PSIP1, PSMA7, PSMB3, PSMB6, PSMC5, PSMD1, PSMD11, PSMD12, PSMD14, PSMD3, PSMD4, PSMD7, PSPC1, PTMA, PTMS, PTN, PTP4A1, PTPN11, PTPRF, PTPRN2, PTPRS, PTRH2, PUM1, PWWP2A, PXDN, PYURF, RAB3C, RAB6A, RAB6B, RALGAPB, RANBP1, RAP1GAP2, RBBP4, RBBP6, RBFA, RBFOX1, RBFOX2, RBM25, RBM26, RBM27, RBM39, RBP1, RBX1, RCOR3, REEP3, REV3L, RGS4, RGS5, RGS7, RHBDD2, RHOU, RIF1, RIMBP2, RIMS1, RIMS2, RIT2, RND2, RNF157, RNF5, ROBO2, RORA, RORB, RPA1, RPA3, RPAP3, RPL14, RPL19, RPL23, RPL23A, RPL24, RPL26L1, RPL27, RPL31, RPL35, RPL37A, RPL38, RPL4, RPL5, RPL6, RPL8, RPLP0, RPN2, RPS18, RPS27A, RPS5, RPS7, RPSA, RRAGA, RSBN1L, RSF1, RSRC1, RSRC2, RTN1, RTN3, RUFY2, RUNDC3A, RUNX1T1, RYR2, SACS, SAMM50, SAP18, SAP30BP, SAT2, SBF2, SCG2, SCG3, SCG5, SCN3A, SCN8A, SCN9A, SCRN1, SDCCAG8, SDK1, SEC62, SEC63, SEMA6D, SEPTIN3, SEPTIN4, SEPTIN7, SERINC1, SERINC3, SET, SETD3, SEZ6L, SF3B5, SGIP1, SH3YL1, SHC2, SHISA9, SKP1, SLC20A2, SLC22A17, SLC25A1, SLC25A3, SLC25A4, SLC26A3, SLC44A5, SLC4A1AP, SLC8A1, SLIRP, SMAD4, SMAP1, SMARCC1, SMARCD3, SMARCE1, SMDT1, SNAP25, SNRNP200, SNRNP35, SNRPA1, SNRPC, SNRPD1, SNRPD2, SNRPD3, SNRPN, SOD1, SORBS2, SOX4, SPAG16, SPAG9, SPATS2, SPG7, SPIRE1, SPTAN1, SQLE, SRP14, SRP19, SRP9, SRRM3, SRRM4, SRSF1, SRSF11, SRSF6, SSB, SSBP1, SSBP2, SSR1, SSR2, SSU72, STARD3NL, STARD4, STAT5B, STAU1, STAU2, STIP1, STK11, STMN1, STMN2, STMN3, STMN4, STOML2, STPG2, STRN, STX12, STXBP1, STXBP5, STXBP5L, SUB1, SUCLG1, SUGT1, SUMO2, SUN1, SUPT16H, SUPT3H, SVIP, SYN2, SYN3, SYP, SYT11, SYT13, TAC3, TAF11, TAF15, TAF9, TARS1, TAX1BP1, TBCA, TBCK, TBL1XR1, TBX2, TCEAL4, TCEAL5, TCEAL8, TDRP, TENM2, TENM3, TET1, TFAP2B, TH, THOC7, THSD7A, THY1, THYN1, TIA1, TIMCC, TIMM13, TIMM17A, TIMP3, TLE4, TM2D1, TMED2, TMED4, TMEFF2, TMEM126B, TMEM132C, TMEM14B, TMEM14C, TMEM160, TMEM178B, TMEM230, TMEM248, TMEM50A, TMEM59, TMEM59L, TMOD1, TMTC4, TNKS, TNPO1, TOLLIP, TOMM20, TOMM7, TOPORS, TOX4, TPD52L2, TPGS2, TPPP3, TPR, TPRKB, TPST1, TRA2A, TRAPPC2L, TRIB2, TRIM2, TRIM24, TRIO, TRIP11, TRIP12, TRMT112, TRMT5, TRRAP, TSC22D1, TSG101, TSPAN3, TTC1, TTC3, TTL, TTLL7, TUBA1A, TUBA1B, TUBB, TUBB2B, TUBB4B, TXN2, TXNDC12, TXNRD1, UBAP2, UBB, UBE2B, UBLCP1, UBQLN1, UBTD2, UBXN4, UCHL1, UFC1, UFM1, UGGT2, UNC5D, UNC79, UNC80, UPF3A, UPF3B, UQCRB, UQCRC1, UQCRH, UQCRQ, UROD, USP14, USP32, USP33, USP34, USP7, UTP18, VAMP2, VAPA, VAT1, VAT1L, VKORC1L1, VMA12, VPS13A, VPS26A, VPS28, VPS41, VPS4B, VSNL1, VTI1B, WASL, WBP11, WDPCP, WDR43, WSCD1, XPR1, XRCC6, XTBD1, YBX1, YIPF5, YLPM1, YWHAE, YWHAG, YWHAH, YWHAQ, YWHAZ, YY1, ZBED11, ZBTB10, ZBTB38, ZC3H6, ZC3H7B, ZCCHC12, ZCRB1, ZFAND1, ZFHX3, ZFHX4, ZFP90, ZHX1, ZMAT2, ZMIZ1, ZMYM4, ZNF226, ZNF32, ZNF462, ZNF608, ZNF609, ZNF804A, ZNF91, ZNHIT3, ZRANB1, ZRANB2

Column: media-8.xlsx-MES-Table_S7_Cell_type-specific_DE_genes_across_spatial_regions_stroma-rich_versus_tumor-rich_regions
Genes (160): AHNAK, AKAP9, ALDH1A1, ANK3, ANXA1, ANXA2, ANXA5, AOPEP, ARB2A, ARF1, ASTN2, ATP2B4, ATRX, BACE2, BCL2, BEST1, BIRC3, CADM1, CADM2, CALM1, CAMSAP2, CD9, CDH19, CDH6, CHL1, CIRSR, CNN3, COL14A1, COL18A1, COL1A2, COL4A1, COL4A2, COL5A2, COL8A1, CSDE1, CTNNA1, CTNNAL1, DDT, DMD, DPY30, DST, DYNLRB1, EHBP1, EPB41L2, EPB41L3, FDPS, FLOT1, FRMD3, FRMD4A, GAB1, GNG12, GNG2, GPM6B, HBA2, HBB, HEBP2, IFITM3, IGFBP4, IGFBP5, IL6ST, ITGA1, ITGB1, ITGB8, JUN, KANK2, KCTD12, KHDRBS3, KIAA0408, KIDINS220, KIRREL3, KMT2E, KTN1, LAMA4, LGI4, LPAR1, LPL, LRRTM4, MAN1A2, MAP4, MAPRE2, MARCKS, MATN2, MBD5, MPRIP, MTDH, NCAM2, NEFL, NEFM, NEGR1, NIPBL, NRXN1, NRXN3, NTM, OGFRL1, PAFAH1B1, PCBP2, PCDH9, PCM1, PCSK2, PDE1C, PDZD2, PHF14, PJA2, PLEKHA4, PLP1, PMEPA1, PMP2, PMP22, POLR2F, PPM1K, PPP2R2B, PSMA7, PSMC5, PTPRZ1, QKI, RAB13, RAPGEF5, RBMS3, RBX1, RCAN1, RELN, RGS16, RHEB, RHOQ, S100A10, S100A6, S100B, SAMHD1, SCAPER, SCN7A, SEMA3B, SH3PXD2A, SKP1, SLC35F1, SLIT2, SLTM, SNCA, SORBS1, SORCS1, SOX6, SPARC, SPTBN1, STOX2, TERF2IP, THY1, TIMP2, TIMP3, TMOD2, TOMM20, TPPP3, TUBA1A, UTRN, VAMP2, VIM, VIP, VPS28, XKR4, YWHAE, YWHAH, ZEB2

Column: media-8.xlsx-Sympathoblast-Table_S7_Cell_type-specific_DE_genes_across_spatial_regions_stroma-rich_versus_tumor-rich_regions
Genes (385): ACTG1, ADD3, ADNP, AGO2, AHI1, ALCAM, ALYREF, ANAPC5, ANKRD36C, AP2M1, APBB1, ARGLU1, ASRGL1, ASXL1, ATAD5, ATRX, AURKAIP1, AUTS2, BAZ2A, BEX1, BMPR1B, BOD1, BPTF, CACNA1B, CACNA2D1, CACNA2D3, CADM1, CALM1, CAMK2B, CAMTA1, CASK, CBX3, CBX5, CCDC167, CCDC34, CCDC47, CCND1, CCT3, CCT6A, CDC42BPA, CDK6, CEBPZ, CELF4, CENPF, CENPP, CEP350, CEP44, CHD3, CHD9, CHGA, CHORDC1, CHRM2, CKAP5, CLSTN2, CNRIP1, CNTNAP2, CNTRL, COA1, COX5A, COX7A2, CPE, CRACD, CREB5, CSMD2, CSRNP3, CTNNA2, CTNND2, CUEDC2, CXADR, DCAF7, DCLK1, DCTN3, DDX1, DDX5, DDX50, DEK, DLC1, DLD, DNAJC8, DPP6, DPYSL5, DSCAM, DTNA, DYNLL1, EBF1, ECHS1, EDF1, EIF3L, EIF4A2, EIF4EBP1, EIF5B, ELAVL3, ELAVL4, ELF2, EMC3, EML5, ENAH, ESF1, EWSR1, EXOC7, EYS, EZH2, FAF1, FDFT1, FDPS, FGF14, FKBP4, FYTTD1, GABARAPL2, GADD45GIP1, GAP43, GIGYF2, GNAO1, GNB2, GNG4, GPC6, GPR137C, GRIA2, GRID2, GRM7, GRM8, GSTA4, GUSB, H1-0, H2AZ1, H3-3B, H4C3, HAND2, HARS1, HELLS, HMGA1, HMGB2, HMGN1, HMGN2, HNRNPA2B1, HNRNPA3, HNRNPDL, HNRNPK, HSP90AA1, HSPB1, HSPD1, HSPH1, IFT25, IL7, IP6K2, IPO9, IQCJ-SCHIP1, JAKMIP2, KANSL1, KAT6A, KCNB2, KIAA1328, KIF20B, KIF21A, KIF22, KIF26B, KIF5C, KIFAP3, KLHL23, LARP1B, LARP7, LEO1, LINGO2, LRRC49, LSAMP, LUC7L3, MACROH2A1, MAML3, MAN1A2, MCM2, MEIS1, MELK, MIS18BP1, MKI67, MMD, MORF4L1, MORF4L2, MRFAP1, MRPL23, MRPL41, MSI2, MT-ATP6, MT-ND1, MT-ND2, MT-ND4, MYEF2, MYL6B, MYO1B, MYT1L, MZT2B, NALF1, NARF, NBAS, NCAM1, NDUFA5, NDUFA6, NDUFAF6, NDUFB9, NDUFS1, NDUFS6, NDUFV3, NIPBL, NLN, NMNAT2, NNAT, NPLOC4, NRCAM, NRG1, NRG3, NSG2, NSMCE2, NUB1, NUCKS1, NUCLEOLIN, NUFIP2, NXPH1, OLA1, OSBPL8, OXSR1, PBX3, PCBP2, PCDH7, PCLO, PCMT1, PCNT, PDCD5, PDE4DIP, PDS5A, PDS5B, PEBP1, PFDN2, PGAP1, PGM3, PHF14, PHOX2B, PIAS1, PIN4, PJA2, PNISR, PNN, POGZ, POLK, POLR2K, POU2F1, PPP2R5E, PPP3CB, PRC1, PRCD, PRDX5, PRKRA, PRMT1, PRP4K, PRPF40A, PRSS12, PSD3, PSIP1, PSMA4, PSMA7, PSMD14, PTMA, PTMS, PTPRD, PTPRN, PTPRN2, PUM2, PWWP2A, QDPR, RAB3C, RAD21, RAMP1, RBFOX1, RBM10, RBM25, RBM41, RBM5, RBMS3, RBX1, REV3L, RFC3, RGS5, RGS7, RIF1, RIMS2, RNF157, RNF4, ROBO1, ROCK2, RORB, RSRC1, RTF1, RTN1, RUNX1T1, SACS, SCN2A, SCN3A, SCN9A, SEC11C, SEMA6D, SESTD1, SGIP1, SHPRH, SIN3A, SKA2, SKP1, SLC26A3, SLC9D1, SMC3, SMC4, SMC5, SNAP25, SNAP91, SOD1, SON, SORBS2, SOX11, SOX4, SPEN, SPPL3, SREK1, SREK1IP1, SRSF2, SRSF3, SSBP2, SSH2, STAU1, STK39, STMN1, STMN2, SUDS3, SYNE2, SYP, SYT11, SYT14, TCEA1, TCEAL3, TENM1, TERF2IP, TFAP2B, TIAM1, TIMM21, TIMP2, TMEM132C, TMEM181, TMTC2, TMX4, TNRC6C, TOP2A, TOX, TRIM2, TSPAN5, TTC1, TTC3, TUBA1A, TUBA1B, TUBB, TXNL1, U2AF1, UBB, UBE2B, UBE2D2, UBE2T, UBQLN1, UCHL1, UPF3B, UQCRQ, USP22, VAPA, VSNL1, WRN, WSB1, WSCD1, XRCC5, YWHAE, YWHAQ, ZC2HC1A, ZFAND3, ZFHX3, ZKSCAN1, ZMYND11, ZNF300, ZNF428, ZNF706, ZNF804A, ZRANB3, ZSWIM6

Column: media-8.xlsx-B_cell-Table_S7_Cell_type-specific_DE_genes_across_spatial_regions_stroma-rich_versus_tumor-rich_regions
Genes (77): ADK, AFF3, ANAPC16, ARHGAP15, ARID1B, ARID5B, BACH2, BANK1, BIRC3, BMERB1, BOD1L1, CCSER1, CD44, CD47, CD52, CD74, CD83, CDK14, CGA, CHD2, CHST11, EBF1, EZR, FAM107B, FCHSD2, FOXO1, FOXP1, GDI2, GRB2, H2AC6, HLA-E, HLA-F, HNRNPA3, INPP5D, IRAG2, ISG20, ITSN2, LTB, LUC7L3, MEF2C, MS4A1, MTSS1, NEDD9, NLRP1, OSBPL8, P2RY8, PARP14, PCBP2, POU2F2, PRDM2, PRKCB, PTPRC, RABGAP1L, RALGPS2, RCSD1, RHOH, SEPTIN6, SETBP1, SIPA1L1, SMAP2, SMC6, SMIM14, SNX10, SNX2, SP100, SP110, STRBP, STX7, TBC1D5, TNRC6B, TPD52, TRAF3IP3, UTRN, YTHDC1, ZBTB20, ZCCHC7, ZNF33A

Column: media-8.xlsx-Endothelial-Table_S7_Cell_type-specific_DE_genes_across_spatial_regions_stroma-rich_versus_tumor-rich_regions
Genes (147): A2M, ABCB1, ADAMTS1, ADAMTS9, ADIRF, AKAP12, ANXA1, ANXA2, APP, ARHGAP29, ARL15, ATP1A1, ATP2B4, BACE2, BCLAF1, BST2, CAV1, CD9, CD99, CDH13, COL4A1, COL4A2, DACH1, DDX5, DNAJA1, DOCK9, EIF1, EIF3A, ELMO1, EMP1, ENG, EPAS1, EPB41L4A, ESAM, ETS1, EXOC4, FLT1, FOS, FOSB, GJA1, GNG11, GPM6A, GSN, H3-3B, HLA-A, HLA-B, HLA-C, HLA-E, HNRNPH1, HP1BP3, HSP90AA1, HSPA1A, HSPB1, HSPH1, ID3, IFI27, IFI44, IFI6, IFITM3, IGFBP3, IGFBP7, IL6ST, INO80D, ISG15, ITGB1, IVNS1ABP, JUN, KALRN, LDB2, LIFR, LIMCH1, MACF1, MAGI1, MBNL2, MCF2L, MCTP1, MX1, MYH9, MYL12A, MYRIP, NDRG1, NEDD9, NES, NFAT5, NFIA, NFIB, NLK, PBX1, PDLIM5, PHF3, PLCB1, PLCB4, PLVAP, PPARG, PPFIBP1, PRKCH, PTK2, PTMA, PTPRE, PTPRM, RAB13, RAI14, RALGAPA2, RAPGEF4, RASAL2, RBFOX2, RFX2, RGCC, RSU1, RUNDC3B, SEC14L1, SERPINE1, SHROOM4, SLIRP, SMAD1, SMARCA2, SOCS3, SPARC, SPARCL1, SPRY1, SPTBN1, ST6GALNAC3, SYNE1, SYNE2, TACC1, TCF4, THSD7A, TIMP3, TM4SF1, TMOD3, TMTC1, TOP1, TPM3, TPM4, TSHZ2, UACA, UBXN4, UTRN, VIM, VWF, WWTR1, XAF1, YBX3, ZC3H13, ZEB1, ZNF385D, ZNF521

Column: media-8.xlsx-Myeloid-Table_S7_Cell_type-specific_DE_genes_across_spatial_regions_stroma-rich_versus_tumor-rich_regions
Genes (623): A2M, ACP1, ACTB, ACTG1, ADI1, AIF1, AKR1A1, ANKRD12, ANP32B, ANXA1, AOAH, AP2S1, APEX1, APOC1, APOE, ARF3, ARHGDIB, ARL4C, ARL6IP1, ARLN, ARPC1A, ARPP19, ARRDC2, ASAH1, ATF4, ATG12, ATOX1, ATP1B3, ATP6AP1, ATP6V0B, ATP6V0E1, ATP6V1B2, ATP6V1E1, ATP6V1G1, AURKAIP1, AZIN1, B2M, BAD, BANF1, BBLN, BECN1, BHLHE40, BLOC1S6, BRI3, BST2, BTF3, C11orf58, C12orf57, C19orf53, C1QA, C1QB, C1QBP, C1QC, C1orf54, CALM2, CALR, CAPG, CAPNS1, CAPZA2, CAPZB, CARD16, CAST, CCL4, CCNI, CCT6A, CD14, CD163, CD163L1, CD59, CD63, CD74, CD81, CD86, CDC42, CEBPB, CEBPD, CEBPG, CFDP1, CFL1, CHCHD10, CHCHD2, CHMP1B, CHMP5, CIAO2B, CIRSR, CLEC2B, CLIC1, CLTB, CNBP, COA8, COMMD6, COPS2, COX16, COX17, COX20, COX4I1, COX5A, COX5B, COX6A1, COX6B1, COX6C, COX7A2, COX7B, COX7C, COX8A, COXFA4, CPVL, CREBRF, CREG1, CREM, CSF2RA, CST3, CSTB, CTSB, CTSC, CTSD, CTSH, CTSL, CTSS, CTSZ, CUEDC2, CUTA, CXCL12, CXCR4, CYBA, CYCS, DAB2, DAD1, DAP3, DBI, DDIT4, DDX5, DNAJB1, DNTTIP2, DOCK4, DPYD, DYNLL1, DYNLRB1, DYNLT1, ECH1, EEF1A1, EEF1B2, EIF1, EIF2S1, EIF3H, EIF3I, EIF4A1, EIF4A2, EIF5B, EIF6, ELF1, ELL2, EMC3, ENO1, ENSA, EPB41L2, EPSTI1, ERH, ESD, EZR, FABP3, FAM50A, FAU, FCER1G, FCGR3A, FGL2, FILIP1L, FIS1, FKBP2, FKBP3, FOLR2, FOS, FOSL2, FTH1, FTL, FUCA1, FXR1, GABARAP, GABARAPL2, GADD45B, GADD45GIP1, GAPDH, GBP2, GHITM, GLUL, GMFG, GNAI2, GNB1, GNG5, GOLGA4, GPNMB, GPR183, GPX4, GRB2, GSTP1, GTF3A, GUK1, H1-10, H3-3B, HCLS1, HEBP2, HERPUD1, HIF1A, HINT1, HLA-A, HLA-B, HLA-C, HLA-DMA, HLA-DMB, HLA-DPA1, HLA-DPB1, HLA-DQA1, HLA-DQB1, HLA-DRA, HLA-DRB1, HLA-DRB5, HLA-E, HMGB1, HMGN3, HMOX1, HNRNPA1, HNRNPA2B1, HNRNPC, HNRNPD, HNRNPDL, HNRNPUL2, HP1BP3, HSBP1, HSP90AA1, HSP90AB1, HSP90B1, HSPA1A, HSPA1B, HSPA5, HSPE1, IER5, IFI16, IFI27L2, IFI30, IFITM2, IFITM3, IFNGR1, IFNGR2, IGBP1, IGSF6, IMPDH2, IQGAP1, ITGB2, ITM2B, JUN, JUNB, KCTD12, KMT2C, KRT10, LAMP1, LAMTOR4, LAP3, LAPTM4A, LAPTM5, LARP7, LDHB, LGALS1, LGALS2, LGALS3, LGMN, LITAF, LPAR6, LPP, LRRFIP1, LSM3, LSM4, LST1, LYZ, MACROH2A1, MAF, MAP1LC3B, MAPK6, MARCKS, MAT2B, MCL1, MDH1, METRNL, MFSD1, MGAT1, MGST3, MICOS10, MMP9, MORF4L1, MRPL21, MRPL24, MRPL33, MRPL41, MRPL51, MRPS15, MRPS21, MRPS28, MRPS34, MS4A6A, MS4A7, MSR1, MT-ATP6, MT-ATP8, MT-CO1, MT-CO2, MT-CO3, MT-CYB, MT-ND1, MT-ND2, MT-ND4, MTHFD2, MYL12A, MYL6, NACA, NAMPT, NANS, NBPF1, NCOA4, NDFIP1, NDUFA1, NDUFA11, NDUFA12, NDUFA2, NDUFA6, NDUFAB1, NDUFAF3, NDUFB10, NDUFB2, NDUFB3, NDUFB4, NDUFB6, NDUFB7, NDUFB9, NDUFC1, NDUFC2, NDUFS3, NDUFS4, NDUFS5, NDUFV1, NEDD8, NEMF, NFKBIA, NICOL1, NME1, NOP10, NPC2, NPM1, NR4A2, NSA2, NUCLEOLIN, NUPR1, OAZ1, OGFRL1, OST4, PABPC1, PARK7, PARL, PARP14, PCBD1, PCBP2, PDCD5, PFDN2, PFDN5, PFKFB3, PFN1, PHB1, PHPT1, PID1, PKIB, PLAU, PLAUR, PLEK, PLEKHO1, PLIN2, PLXDC1, PLXDC2, PNKD, PNPLA8, POLR2J, POLR2L, PPDPF, PPIA, PPM1H, PPM1L, PPP1R11, PPP2CA, PQBP1, PRDX1, PRDX3, PRELID1, PRKAR1A, PRMT1, PRPF38B, PRRC2C, PSAP, PSMA4, PSMA7, PSMB1, PSMB3, PSMB6, PSMB7, PSMC3, PSMC5, PSMD12, PSMD14, PSMD4, PSMD8, PTEN, PTGES2, PTMA, PTP4A2, QKI, RAB1A, RAB31, RAC1, RAE1, RALY, RAN, RBIS, RBM18, RBM23, RBM25, RBM8A, RBX1, RGS1, RGS2, RHOQ, RILPL2, RNASET2, RNF13, ROMO1, RPL10, RPL10A, RPL11, RPL12, RPL13, RPL13A, RPL14, RPL15, RPL18, RPL19, RPL22, RPL23, RPL23A, RPL24, RPL26, RPL26L1, RPL27, RPL27A, RPL28, RPL29, RPL3, RPL30, RPL31, RPL32, RPL34, RPL35, RPL35A, RPL36, RPL36AL, RPL37, RPL37A, RPL38, RPL39, RPL4, RPL41, RPL5, RPL6, RPL7A, RPL8, RPL9, RPLP0, RPLP1, RPLP2, RPS11, RPS12, RPS13, RPS14, RPS15, RPS15A, RPS16, RPS18, RPS19, RPS2, RPS20, RPS21, RPS23, RPS24, RPS25, RPS27, RPS27A, RPS28, RPS29, RPS3, RPS3A, RPS4X, RPS4Y1, RPS5, RPS6, RPS8, RPS9, RRBP1, RRP7A, RSL1D1, RSRC2, S100A10, S100A11, S100A4, SAMHD1, SAP18, SAT1, SAT2, SCAND1, SCP2, SDCBP, SEC11C, SEC61B, SEC62, SERF2, SERINC3, SERPINB6, SFPQ, SGK1, SH3BGRL, SH3BGRL3, SKP1, SLC15A3, SLC25A6, SLC2A3, SLC40A1, SLC4A7, SLIRP, SMARCA2, SMS, SNF8, SNRPB, SNRPB2, SNRPC, SNRPD2, SNW1, SNX6, SOD1, SOD2, SPP1, SRGN, SRP14, SSB, SSR4, STX8, SUB1, SUMO1, SUMO2, SYF2, TAGLN2, TAX1BP1, TBCA, TCEA1, TCEAL8, TGFBI, THOC7, TIMD4, TIMP1, TIMP2, TIPRL, TMA7, TMEM123, TMEM14B, TMEM14C, TMEM176B, TMEM258, TMSB10, TMSB4X, TNFAIP3, TNFRSF1B, TOMM20, TOMM7, TOX4, TPM3, TPT1, TRAPPC1, TRIP12, TRMT112, TSPO, TXN, TXNIP, TXNL1, TXNL4A, TYMP, TYROBP, UBA52, UBB, UBC, UBE2B, UBE2I, UBE2K, UBE2L6, UBL5, UBXN1, UBXN4, UFC1, UFM1, UQCR10, UQCRB, UQCRH, UQCRQ, USP16, VAMP8, VAPA, VDAC1, VDAC2, VIM, VPS29, VPS35, VPS37A, YBX1, YWHAZ, ZCRB1, ZFAND5, ZFC3H1, ZFP36, ZFP36L1, ZNF326, ZNF331, ZNHIT1

Column: media-8.xlsx-Stroma-Table_S7_Cell_type-specific_DE_genes_across_spatial_regions_stroma-rich_versus_tumor-rich_regions
Genes (222): ABCA8, ACTA2, ACYP2, ADAMTS1, ADH1B, AHNAK, AKAP12, AKAP9, AMOTL1, ANGPTL7, ANXA1, ANXA2, ANXA5, APOD, ARGLU1, ARHGAP10, ARID5B, ARIH1, ARLN, ATF4, ATP2B4, ATRX, BAZ2B, BNC2, C1R, C1S, C1orf21, C7, CALD1, CAST, CCDC102B, CCDC47, CCDC80, CCN1, CCN2, CD44, CD59, CD81, CDK14, CFH, CIRBP, CLDN1, CLK1, CNN3, COL1A1, COL1A2, COL3A1, COL4A1, COL4A2, COL5A2, COL6A2, COL6A3, COL8A1, CPE, CPED1, CRYAB, CTHRC1, CTNNA1, CXCL12, CXCL14, CYP1B1, CYTH3, DCN, DDIT4, DDR2, DDX17, DDX5, DLC1, DLG2, DSTN, EIF2AK2, EIF4A2, EMP1, EPS8, ERCC1, ERRFI1, EXT1, F2R, F3, FGF7, FHL1, FILIP1L, FKBP5, FN1, FOS, FOSB, FOXO3, FUS, GEM, HABP4, HNRNPA2B1, HNRNPK, HNRNPM, HP1BP3, HSP90AA1, HSPA1A, HSPA1B, HSPA5, HSPA9, HSPB1, IFI44L, IFITM3, IGFBP4, IGFBP5, IGFBP7, ITGA1, ITGB1, JUN, KLF6, LAMA2, LAMA4, LAMTOR5, LIMA1, LUC7L, LUM, MAP4, MBD5, MBNL2, MGP, MMP14, MPHOSPH8, MRPL33, MYL12B, MYLK, N4BP2L2, NEGR1, NENF, NFIA, NIPBL, NNMT, NOL7, NR2F2, NRIP1, OGFRL1, PAFAH1B1, PALLD, PARD3, PARVA, PDE3A, PDK4, PEAK1, PHLDA1, PHLDB1, PID1, PJA2, PLAT, PLEKHA4, PLXDC1, POSTN, PPFIBP1, PPIG, PRKG1, PRRC2C, PRRX1, PTGDS, RASAL2, RBM25, RBMS3, RCAN2, RHOC, RHOQ, RND3, RNF11, ROCK2, S100A10, S100A6, SAMD4A, SAMHD1, SDC2, SERPINE1, SERPINE2, SFPQ, SFRP4, SH3D19, SIK2, SLC26A3, SLC38A2, SLC44A1, SLIRP, SLIT3, SLTM, SMARCA5, SORBS1, SPARC, SPCS1, SPCS2, SQSTM1, SRSF11, SUB1, SULF1, TACC1, TAGLN, TENM2, TERF2IP, THBS1, THBS2, THBS4, THSD4, THY1, TIMP1, TIMP2, TIMP3, TNC, TNS1, TPM1, TPM2, TPM4, TSHZ2, UACA, UBE2H, UBXN2A, UBXN4, VCAN, VIM, WSB1, YTHDC1, ZBTB20, ZBTB38, ZEB1, ZFAND5, ZNF638, ZNF83

Column: media-8.xlsx-T_cell-Table_S7_Cell_type-specific_DE_genes_across_spatial_regions_stroma-rich_versus_tumor-rich_regions
Genes (269): A2M, AATF, ACAP1, ANAPC16, AOAH, APBA2, ARGLU1, ARHGAP15, ARHGDIB, ARID5B, ARL4C, B2M, BAZ1A, BIRC3, BTF3, BTG1, BTG2, BTN3A2, C12orf57, CAMK4, CASK, CAST, CBFB, CBX3, CCL5, CCM2, CCR7, CD2, CD3D, CD44, CD52, CD96, CD99, CDK13, CEMIP2, CHCHD3, CHD1, CHD6, CIRBP, CLEC2B, CLEC2D, CNOT6L, COA1, COMMD10, COTL1, COX5B, CREM, CXCR4, CYTH1, DDIT4, DDX42, DEK, DNAJB6, DNAJC21, DOCK10, DPY30, DUSP16, DYNLT1, EEF1D, EID1, EIF3A, EIF3L, ELF1, EML4, ENO1, EPB41, ESCO1, ETS1, EVI2A, EVL, EZR, FAM107B, FILIP1L, FKBP3, FOSL2, FOXP1, FUS, FXR1, FYN, GBP2, GCC2, GIMAP4, GIMAP7, GLUD1, GNG2, GNLY, HECA, HERC1, HLA-A, HLA-B, HLA-C, HLA-E, HLA-F, HNRNPA3, HNRNPDL, HNRNPH3, HSP90AA1, HSP90B1, HSPA8, IFI16, IFITM1, IK, IL16, IL7R, INPP4B, IQGAP2, ISG20, ITPKB, JAK1, JUNB, KARS1, KIF2A, KTN1, LDLRAD4, LRRFIP1, LTB, MAGED1, MAN1A2, MAPK8, MBNL1, MED10, MGAT4A, MORC3, MORF4L1, MRPS21, MSI2, MSN, MT-ATP6, MT-CO1, MT-CO2, MT-CO3, MT-CYB, MT-ND1, MT-ND2, MT-ND3, MT-ND4, MT-ND5, MYH9, MYL12A, NACA, NCALD, NCK2, NDUFS4, NDUFV2, NELL2, NFKB1, NLRP1, NOL7, NONO, OPTN, P2RY8, PABPC1, PCBP2, PDE3B, PFN1, PHACTR2, PIK3R1, PIP4K2A, PNRC1, PPP1R2, PPP2R5C, PREX1, PRKCH, PRMT2, PSIP1, PSMA7, PTGES3, PTMA, PTPRC, RAB11A, RABEP1, RAD23B, RB1CC1, RBBP7, RC3H2, RESF1, RFTN1, RHOA, RHOH, ROCK1, RPL10, RPL10A, RPL13, RPL13A, RPL14, RPL15, RPL18, RPL19, RPL23A, RPL24, RPL27A, RPL3, RPL30, RPL31, RPL32, RPL34, RPL35A, RPL36, RPL4, RPL41, RPL5, RPL8, RPLP1, RPLP2, RPS11, RPS12, RPS14, RPS15, RPS15A, RPS16, RPS18, RPS19, RPS2, RPS20, RPS23, RPS24, RPS25, RPS27, RPS27A, RPS29, RPS3, RPS4X, RPS5, RPS6, RPS8, RSL24D1, RSU1, SEC31B, SEMA4D, SEPTIN6, SEPTIN7, SERINC5, SH3KBP1, SKP1, SLC2A3, SLC39A10, SLIRP, SMAP2, SMCHD1, SNRPD3, SPOCK2, SRRM1, SRSF11, STAU1, STK17A, STK17B, STK39, STK4, SUMO1, SYNRG, TCEA1, TERF2IP, TLK2, TLN1, TNFAIP3, TOX, TRAF3IP3, TSC22D3, TSPYL2, TXNIP, UBE2N, UTRN, WDR26, WIPF1, ZBED11, ZC3H6, ZFP36L2, ZNF91, ZRANB2
